Paper: PMC10907252
Gene lists read by software from the paper's tables and supplementary files (Rummagene). Names were converted to human gene symbols, whatever the organism studied; row order is not kept.

Column: pnas.2316469121.sd02.xlsx-Sheet1-Unnamed_9
Genes (9): TAT, GLYAT, TSHZ1, CAT, SERPINA1, GLS, CGA, ATM, MPG
